Paper: PMC13791548
Gene lists read by software from the paper's tables and supplementary files (Rummagene). Names were converted to human gene symbols, whatever the organism studied; row order is not kept.

Column: 40246_2026_1030_MOESM4_ESM.xlsx-Dosage-Gene
Genes (10): ABCG2 NUDT15 CYP3A4 SCN1A CYP3A5 CYP2D6 UGT1A1 CYP2C9 TPMT CYP2B6

Column: 40246_2026_1030_MOESM4_ESM.xlsx-Metabolism-Gene
Genes (10): ABCG2 UGT1A1 CYP2C9 SLCO1B1 CYP2D6 CYP3A4 CYP2C19 TPMT CYP2B6 CYP3A5

Column: 40246_2026_1030_MOESM4_ESM.xlsx-Efficacy-Gene
Genes (7): CYP2C19 FCGR3A ABCG2 ADD1 XRCC1 CYP2D6 CYP2C9

Column: 40246_2026_1030_MOESM4_ESM.xlsx-Toxicity-Gene
Genes (11): CYP2D6 TPMT CYP2B6 SLCO1B1 EPAS1 UGT1A1 NUDT15 ABCG2 CYP2C19 CYP2C9 DPYD

Column: 40246_2026_1030_MOESM5_ESM.xlsx-vip_stats_summary_Agilent_v6-name; 40246_2026_1030_MOESM5_ESM.xlsx-vip_stats_summary_Agilent_v7-name; 40246_2026_1030_MOESM5_ESM.xlsx-vip_stats_summary_Agilent_v8-name
Genes (33): COMT CFTR HLA-B SLCO1B1 NAT2 ABCG2 GSTP1 CYP2B6 CYP3A4 CYP4F2 TPMT ADRB2 CYP2D6 IFNL3 CYP2C19 RYR1 G6PD CYP3A5 UGT1A1 VKORC1 CACNA1S SLC19A1 ABCB1 ACE NUDT15 DRD2 TYMS DPYD CYP2C8 MTHFR ADRB1 CYP2C9 CYP2A6

Column: 40246_2026_1030_MOESM6_ESM.xlsx-Sheet1-Gene
Genes (13): CYP3A4 UGT1A1 NUDT15 CYP2D6 SLCO1B1 CYP2C9 TPMT CYP3A5 CYP4F2 DPYD CYP2C19 CYP2B6 CYP2C8

Column: 40246_2026_1030_MOESM7_ESM.xlsx-Sheet1-Gene; 40246_2026_1030_MOESM7_ESM.xlsx-Sheet2-Gene
Genes (7): HLA-DQA1 HLA-DPB1 HLA-C HLA-B HLA-A HLA-DQB1 HLA-DRB1

Column: 40246_2026_1030_MOESM8_ESM.xlsx-Dosage-Gene
Genes (12): UGT1A1 ABCG2 NUDT15 SCN1A TPMT CYP2B6 CYP4F2 VKORC1 CYP2C9 CYP3A5 CYP2D6 CYP3A4

Column: 40246_2026_1030_MOESM8_ESM.xlsx-Metabolism-Gene
Genes (11): CYP2C19 UGT1A1 ABCG2 CES1 CYP3A5 CYP2B6 CYP3A4 CYP2C9 SLCO1B1 CYP2D6 TPMT

Column: 40246_2026_1030_MOESM8_ESM.xlsx-Efficacy-Gene
Genes (14): ABCG2 CFTR CYP2C9 SLC19A1 XRCC1 APOE TNF CYP2D6 FCGR3A ADD1 ATIC ADRB2 CYP2C19 CES1

Column: 40246_2026_1030_MOESM8_ESM.xlsx-Toxicity-Gene
Genes (19): MTHFR ITPA ABCG2 TPMT CHRNA5 SLCO1B1 UGT1A1 CYP2C9 F5 DPYD CYP2B6 EPAS1 RYR1 CYP2C19 NUDT15 F2 SLC28A3 CYP2D6 ALDH2

Column: 40246_2026_1030_MOESM8_ESM.xlsx-HLA_Toxicity-Gene
Genes (5): HLA-B HLA-DRB1 HLA-A HLA-DPB1 HLA-C
